Paper: PMC10982400
Gene lists read by software from the paper's tables and supplementary files (Rummagene). Names were converted to human gene symbols, whatever the organism studied; row order is not kept.

Column: Table_1.xlsx-Sheet_1-Unnamed_2
Genes (8): CD99, CRYGC, EGF, FN1, PSAP, THBS1, THY1, VEGFA

Column: Table_1.xlsx-Sheet_1-Unnamed_3
Genes (12): ANGPTL4, AREG, BDNF, CCL20, CD99, COL4A1, FN1, PSAP, SEMA3C, THBS1, THY1, VEGFC

Column: Table_2.xlsx-Sheet_1-Table_S2_Relationship_between_machine_learning-identified_ligands_and_hdWGCNA-identified_hub_genes
Genes (8): ANGPTL4, CD99, COL4A1, FN1, PSAP, THBS1, THY1, VEGFC

Column: Table_3.xlsx-Sheet1-Table_S3_Primers_for_all_genes_used_in_the_qRT-PCR_assay
Genes (15): ANGPTL4, AREG, BDNF, CCL20, CD99, COL4A1, F3, FN1, GAPDH, HLA-C, PSAP, SEMA3C, THBS1, THY1, VEGFC
